Paper: PMC13718768 (part 1 of 2)
Source: Rummagene, which extracts columns of genes from supplementary tables. Genes are given as human symbols even where the study used another organism, and not in the table's order.

Column: mmc2.xlsx-Supplemental_table1-classificat-gene
Genes (1972): TMSB4X PPDPF PRKAA2 TCF12 NFE2L2 MTHFD1L LAMA2 PLEKHA5 PER3 NPM2 STARD13 TIPARP SLC2A3 MGLL HS3ST3A1 KCNJ6 FANCL ZNF519 NOS1AP PTCH2 CYP7B1 SLC6A15 MGAT4A OLFM1 SFRP4 HIPK2 APOLD1 BHLHE22 TANC2 TOMM7 CAPS2 RPS4Y1 UQCRH MT-ND1 CHPT1 NELL2 SPINT2 BMPR1B ZFAND6 NASP PROM1 LUZP2 MYL2 H2AZ2 RUNX1T1 DISP3 ATG10 C8orf34 RNF168 RAD51AP1 GABRB2 HOMER2 ZFPM2 ILDR2 PCDH7 ZNRF3 NEGR1 BEND6 KCNQ3 SLC60A2 NTRK2 H3-3B HUNK RPS4X NRP1 EML6 CNR1 SELENOW ARF1 ADRA1A SEMA3C PPP1R13B TOMM20 LRRC3B NACA CADPS RASGRP1 TBC1D1 RPL10A RNF217 FERMT2 ZHX3 GPR158 TPD52L1 PID1 EIF1 SLIT2 PDE1A COL5A3 COX6A1 CNTN1 ASTN2 ZNF451 GNAL SERBP1 ABHD6 SERF2 SEZ6 ATP1A1 JUN KLHL29 H4C3 TOX3 GAB1 NCOR2 ST8SIA1 C1orf54 SOX11 USP53 MT-ATP6 STIM1 LRRTM4 SULF2 GRIA3 GEN1 CEP83 VIM ABHD3 PLOD2 SLC16A7 PLCB4 TCEA1 ARHGAP42 REST ARX NSG2 KANK1 DNA2 STX3 SKA2 PYGL PTN SLC17A7 RAB3C GABRA4 BTG1 ZNF462 NDUFS5 GOLGA3 ANO3 RTTN RPL35A DNAH11 SLC22A15 TCF7L2 MDGA2 EEF1A1 SMC3 FRMD5 AGBL1 ELF1 ADD3 PRTG KHDC4 ARMC9 PDE12 EIF1B RHOBTB3 ARHGEF17 SYT5 CPT1A MN1 SLC35F3 STT3B SLA CIT KIRREL3 FAM81A ELAPOR1 PDGFD FGF12 HIVEP2 TEC CSRP2 CNTRL ACSS3 PSAT1 NKAIN3 GRM5 PJVK RHOJ RIT2 CDKL2 PLPP3 BOC TRAF3 CPNE8 SORCS2 BCL6 KIAA1217 SLC2A13 PREX1 TCEAL4 ERC2 CLTA INA ST6GALNAC3 VRK1 MGST1 ARFGEF3 EIF5 DOCK1 SLC25A27 BACH2 MARCHF1 CCNG1 FANCI RPL38 ADAMTS19 NDST3 SLC38A2 MGAT4C ELOB RBL1 SOCS2 METTL25 IKZF2 SPARC MTUS2 SNCA FZD3 EPHA6 CACNA1A TMEM65 EIF4B GOLGB1 NR3C1 GABRG2 DIAPH3 POFUT3 CNN3 ANKRD33B RPL29 GUCY1A2 ZNF704 DPF3 KLHDC1 SAMD5 MSRB3 SAT1 RPL39 ATP8A1 NDRG1 RPS6 SLIT3 ANKRD44 KCNQ5 CTNND2 LMO3 CPEB4 DOK5 CAMK2B WASF1 PCNP GPC6 ATRNL1 BICD1 GIPC1 RAD18 WASF3 ERH DRC8 CAMK2D NRGN MATCAP2 DDX18 MCL1 DACH1 RFTN2 SLC24A2 ACACB RPL23A ARL4D NKAIN4 ADGRL3 KCNMA1 ADGRV1 CACNA1I RPS15 EID1 CHIC2 DGKH R3HDM1 AMMECR1 MEST PCDH11X SLC4A4 TRIM22 PHACTR3 DPP10 SOX6 H3-3A CACNB4 ARHGEF3 FGF2 ADAMTS9 DPP6 ZC3H12C ALPK1 TBC1D4 DEPTOR ERBB4 SH3RF1 PPP4R3A UBB PRMT8 RPL12 AKR1C3 TAOK3 LINGO2 FAM13A ROBO2 NCOA7 IGSF21 GABBR2 FOXN2 GRIK3 ZFYVE28 MAPRE3 AASS IRS2 RIOK3 RPL37 NFIX KCNIP1 GATD1 CLCN5 PLXNA4 RAD21 EFNB2 RFX2 SLC44A5 ADAMTSL1 SLC25A18 FAM78B KLHL32 PTCHD1 MGMT TSPAN13 MTSS1 OXR1 SORCS1 RASGEF1B GRAMD2B KCNIP4 MICAL2 SNRNP200 ARL15 SLC26A4 FAR2 TTPA PEG10 NRXN3 CLMP USP40 RPS14 PCLO MYO10 GEM RAC1 CENPU RFTN1 NPAS2 RGS11 EFNA5 ZCCHC2 UNC13B ANXA5 SOX2 MT-ND5 DEK SHROOM3 SPTBN4 FIGN SNX32 ATOSA CBX1 NPHP1 SET PEBP1 TMPO EPB41L2 PTPRO LRRTM3 ZMIZ1 ACSS1 ORC3 ESR2 CCSER1 MT-CYB PXDN FAM110B CALM3 NUCLEOLIN RBPJ RPS10 COL25A1 ENOX2 DZIP1L NRG3 RPS15A ADAM19 BCKDHB UNC80 PPM1K AMY2B CASP3 ECI2 SSBP2 ANKFN1 TNFRSF10B RANBP3L TMEM123 MAP3K14 FHL1 EXOC4 KCNB1 CCT4 KCNC2 LIN28B COL27A1 CORO1C COL16A1 PPARGC1A LIFR YARS1 ITGB5 UCHL1 CECR2 PPP2R2B SCD5 NSD2 SRP9 DOCK9 PTBP3 ZMAT3 LRAT PCDH9 CBLN2 NOX4 SYT1 RRM2 RPL26 ATP5F1E TNRC6C HELLS APBB2 MOXD1 NEDD9 SFXN5 CACNB2 LMO2 GLUD1 BASP1 CNTN3 GRIA1 GALNT15 NMD3 OGFRL1 HMGB1 DCLK2 CRIM1 CHSY3 CDC40 TSHZ3 SUGCT LPAR1 SEMA3E ASAH1 HIF1A KSR2 GAREM1 FRRS1L SGCZ PTPRE PMP2 DOCK10 SPRY1 SYNDIG1 KHDRBS3 ARHGAP31 PALMD NR6A1 LRP1 ERBIN CYP27A1 TMEM145 TMF1 SEMA5A NADK2 PDZD2 CEP128 PDLIM5 PI4K2B TIAM1 SUCLG2 SNAP25 FMNL2 SPARCL1 GOLGA8B MICAL3 EGF HIBADH FAT3 AHI1 SNTA1 CD38 FBXO22 MAP7 HERPUD1 RPL32 RACK1 EVA1C MVD PRICKLE2 SPATA6L CHRM3 INPP5F ATCAY RPLP2 YAP1 DLG2 TMEM163 EPHA7 ADGRB3 FOXP2 RTN1 CSMD1 KNL1 HINT1 LNX2 VAV3 PDZRN3 CDK6 NCAPG2 TOPBP1 CDH4 LHFPL3 RSPO3 SYT4 EIF2AK3 NECAB1 CDYL PRKAR2B RBM20 PLPPR4 CFAP221 ABI1 ELAVL2 RERG ID2 FBXW7 CDH18 ANOS1 THRB ANTXR2 HRH2 ZIC1 GRIN2B EXT1 SIPA1L1 PPP2R2C MPDZ TPK1 NEK10 RIMS2 GULP1 LRFN2 ADAMTS6 CIP2A ELP4 PDCD4 RPS11 SNTG1 CALN1 SPOCK1 KLHL4 DNAH10 CCDC80 DGKI GALNT16 NAV3 H1-10 DYNC2H1 ATP8A2 SLITRK5 OLFM3 NKAIN2 PRICKLE1 CTTNBP2 LDLRAD3 COPG2 PDE8A SUB1 RPL35 LMNB1 RANBP17 ZNF385B CHRM2 IRF1 ELOVL2 HS6ST3 RASSF9 WDR76 PLCL1 CDK5RAP2 PTPRM AKR1C1 CARMIL1 TOX CEBPG EML5 NCAM2 ARRDC3 PTPN4 FLCN COL12A1 LRP1B ATP2B4 ADCY2 MT-ND4 TMEM178A RNASEH2B SYCP3 PLXNB1 COX7A2 FANCC CD47 KAT2B ASCC3 KIAA0586 MAN1A1 HSPA8 BCAN TRPC4 VCL EPHX2 SNTG2 AEBP2 ALK CPVL USPL1 ST3GAL1 GPC5 FAM171B RPL30 NECTIN3 NDRG4 IMMP2L PLXNA2 PHYHIPL HSPD1 LRP8 OLIG1 PTCHD4 HEPACAM SRP14 TEX9 TNK2 DOCK4 SEMA3A ADCY1 ST6GALNAC5 QKI BUB1B PAK3 PPP2R2D GRAMD1B CPEB2 MCC RPL13A CACNA2D3 NLGN1 LRRC4C ZNF521 DENND2B CHST3 CHN2 SORBS2 COL4A6 NAP1L1 RPS20 PRRT2 MDM2 PLCE1 NEO1 PRELID2 NEURL1 AGBL3 ZBTB20 PTPRR SLC4A8 EGFR TXNRD1 DTL CEP152 NID1 FTH1 ZSWIM6 ABLIM2 RBX1 POLH SPON1 ULK3 P2RY14 OAT TMUB2 RPS3 SCARB1 ACVR2A KCNN3 HOOK1 GSTM2 FMN1 CALM1 GRAMD1C TGFB2 H1-4 MAMLD1 GPR39 MAP3K1 FLRT3 AMD1 CBX5 TNS1 NME3 LRIG1 APCDD1 CFAP43 LRFN5 DTX4 LRRC1 FGD6 TRPS1 P3H2 AKAP12 TNR NRG1 OSBPL3 ZNF730 RANBP2 RHPN2 BCAT2 DCP2 MRC2 CDH12 ABLIM3 STK32A PLEKHA6 SRSF2 MELK CD36 LOC124906262 CDO1 ILK SGK1 STXBP3 HES4 E2F3 SRSF3 SLC15A4 RUNDC3B CENPK STX6 AQP4 ME1 STIM2 ADCY8 RETREG1 EZR POLD3 CDH8 PDE4B SVOP CHD9 PLSCR4 PPM1D GLRA2 SNTB1 BANF1 ATP5MC2 MAP3K9 TIAM2 PCDH10 GARS1 LAMA1 ARHGAP15 NME5 B4GALNT4 RAP2A CENPC MGST3 KCNMB4 LIPG KHDRBS2 LIMCH1 STMN4 IL6ST GINS3 SOAT1 RGS7BP AR SPEF2 NGEF SNCAIP BOD1L1 HMGN2 TERF2IP POLQ CCNI CHD7 RFC3 SLC16A6 MTHFD2L NIN INPP4B LIN52 CD24 EZH2 RPL22 PARD3B NEK7 SCPEP1 NPNT CYP46A1 PALS2 C1GALT1 CCDC18 CAMK4 GUCY1B1 IQCK NEDD4 POLR3D ST13 GALNT13 EDIL3 EMC2 ITGB8 KIF4A MARCHF3 TENM3 GFRA2 NDRG2 BICDL1 SYBU CAPN2 MARCKSL1 SNRK COLGALT2 RPS7 SLC6A1 TJP1 GABRA2 SERPINI2 CPNE5 MMS22L PEX5L GFPT1 AGTPBP1 UBA52 GDA THBS4 RPL41 PLEKHG1 SYN3 DDAH1 CDCA7L RPL6 PCDH19 TDRD7 PPFIBP1 DNM3 GLI2 PRKG2 PLEKHH2 SERPINI1 ASB18 GUCY1A1 ARHGAP20 ARNT2 MICALL2 ARL6IP6 SUMF1 GARNL3 HNRNPA3 MB21D2 F3 CPEB3 ACP6 GRK3 DNAAF11 TSPAN2 RBFOX3 H1-2 RBFOX1 PLK2 MACROD2 MMP16 BAZ2B ACADVL LMX1A KIF26B LOXL1 SHISA9 TRPM3 UACA RPL18 ETV6 HOMER1 TOP2A NUFIP2 SLC36A1 TMEM150C TAFA2 RPL21 CYP4X1 PCDH17 ANKRD6 FHIT RPS27 SLAIN1 CFL1 DDX3X DAB2IP PPEF1 TMSB10 TUBB2A ANXA2 HSPA12A EIF3L SEC62 DDB2 ACSBG1 HIP1 RNF213 FBXL13 NALCN CEP135 GRIN2A RFX4 PCED1B PCBP1 TSC22D4 INTU NTNG1 ENC1 NALF1 STUM PALM2AKAP2 PRKCE UNC5C ARHGEF28 SARAF PRKD1 FSIP1 L3MBTL1 FEZF2 JAM3 POLA1 RPS27L ARL4C ABCA5 DIPK2A LAMA4 TNC CSGALNACT1 RPS6KA3 PAMR1 RPS5 RASSF8 CADM1 TMEM131L ETV1 CEP192 ST3GAL6 PAX6 CSPG5 RAI14 CNTNAP5 SND1 FAT4 NOTCH2 GLI3 RAD51B SGSM1 ZHX2 GPSM2 SORL1 ADGRG1 H1-0 NR3C2 B3GLCT KIAA1958 KIF18B PFKFB3 GPRIN3 CPAP EPS8 PTMA SATB2 SPRY2 PARD3 FNDC3B ITPKB CCND2 BRCA1 KALRN KCNK10 ZNF680 ATP2B2 SLC24A3 TNIK CC2D2B PALLD RIMBP2 TSC22D2 RPS16 CCDC175 BRD4 UTRN RTN3 RASGRF2 TSHZ2 MYO1E SAFB2 BDH2 EEF1A2 SH3GL2 MFF RPL15 MERTK CEP126 SLC7A1 MEGF10 INSYN2A NSG1 GRIK2 PITPNC1 GSTP1 PEA15 SRRM3 TDRD3 IRF2 ATP10B CLMN VEPH1 POLR2F ANKS1B HECW2 ZFP36L2 PRKAG2 PAWR BMP2K GAP43 GPAM FANCA SAMD12 MAML3 DMD PIR ZNF608 GAS7 ATP1B2 GRIP1 THRA DPYD PABPC1 C2orf72 FGF14 SAMD4A SEMA4D GOLGA4 FBN1 TBR1 FLNB CLEC2L GPR156 RPL28 MID1 SH3PXD2B TLE4 NOD1 GRM3 ANO4 MT-CO1 BCL11B RPL31 PKP4 RAB8B SYT11 ARID5B BRINP3 MEIS2 FAU SH3KBP1 SLIT1 VCAN GALNT17 METRN THSD7A FRMPD4 COL11A1 SYN2 ARPP21 EDNRB ELAVL4 LGR4 CTDSPL2 GRB14 COXFA4 TFAP2C CD9 TPD52 GLCCI1 MCF2L2 STK3 STX1A CTNNA3 DOP1B LIMA1 CSMD2 HCN1 GNG12 PAK5 YWHAH PPM1E ZEB1 CELF4 TTC9B MAFB ASAP1 SSTR2 SLC1A4 PCSK5 GRM8 NHS DYNC2LI1 NBEA CLVS2 DDX25 FN3K ANKUB1 PPIA AGBL4 VSNL1 IGF2BP2 CCDC102B MARCKS TGS1 FBXL7 MTUS1 COLEC12 CCDC59 PTPRZ1 KIF13A MAP3K5 TRIM13 TMTC2 ADAMTS3 RTKN2 SNED1 PLEKHA7 UST SLC1A3 KNTC1 KAT2A POU6F2 HSDL2 FGFR2 KCTD6 PTPN13 FREM1 SRGAP1 PEAK1 PSAP DPY19L1 NRCAM TBC1D32 STAT3 NUP93 PTPRG FSTL5 TENM1 CD44 GSE1 MAP2 ITGA6 GABRB1 ARHGAP44 TRDMT1 FRMD4B MT-ND2 MT-CO2 RPL27 EEPD1 GRIA4 LAMC1 TUBGCP3 HSP90B1 KCND2 ATF4 RALYL SMAD5 JAKMIP3 PRKCQ MT-ND3 PDLIM3 FAM227A CACNA1E SCUBE1 CORO2B RPL23 DENND2A TSGA10 MMD2 PKD1 H2AZ1 SCAF11 NSUN7 KCNN2 SLCO3A1 TTC8 TLK1 BMAL2 PCCA LGI1 DNMT1 DGKB MPPED1 ATP2C2 HEPH ZNF428 ZNF804A CA13 GAPDH ZMAT1 HOPX PRSS12 ARHGAP12 GRIA2 LDB2 SLCO1C1 RPS13 HAP1 CNTNAP2 SRSF5 PDGFRB TIMP3 RPL5 HP1BP3 SPECC1 FAM241A ENDOD1 CRYBG3 ARID1B COL5A2 ADAM12 ZFHX4 MAGI1 GLRB DSTN DLGAP2 FBN2 TG SERINC5 PFDN2 CA2 EPS15 AK5 OSBPL10 SEMA6A KCNJ10 PRKCA CLYBL KIF11 IWS1 GRIK4 KIAA0319 C21orf58 IQGAP2 PLPPR5 TRIR CPQ MPPED2 RIMS1 MAFG FOXP1 PRUNE2 AKAP7 KCNH5 PPFIA4 RPL19 ENKUR NNAT TRIM9 PPM1L CPNE4 PDGFC STOX1 ARSG CREB5 SPATS2L TP53 RPS6KA6 HS3ST5 N4BP2L1 ITGA2 ESRRG LDHB COL24A1 CAMKV PHKA1 HS3ST4 B3GNT5 ZFAND1 RORA PRIM2 RPL7 CXXC4 MTSS2 RSPO2 NELL1 NUP58 DKK3 ATP13A4 PRDX6 RPL8 SAMD9L GNAI1 NRP2 GLIS3 HSPA9 SPART DTNA DPYSL3 CACNA1D ZNF423 ALDH2 RRM2B CEP57L1 MYO3A SLC25A43 TEAD1 CKMT1B GAD1 MIS18BP1 ARAP2 CDH2 PTK7 ANKRD11 STMN1 SPAG1 MED12L ARPC5 TPT1 RARB LPL LYST CELF2 RHBDL2 FRY SRSF10 HSP90AA1 MTARC2 ANGPTL4 SEZ6L EIF4A2 PHLPP1 LRRN1 JPT1 HSP90AB1 UBC SIPA1L2 SMAD3 NETO1 B3GALT1 MFAP3L TTC39B SLC9A9 RAPGEF5 TMEM74B SLC22A23 RIPOR2 EPB41L4A MEF2C NEK11 FSTL1 APC ZFAND5 NYAP2 CRB1 PTAR1 CFAP46 CACNA1B KLHDC8A TTC28 HMGN3 FGF13 AMZ2 PARP14 KIZ FAM163B EIF3F TMEM132B MZF1 NEUROD6 GRM1 CHD5 CYTH3 RPL10 CMTM4 NPY1R USP45 TLE1 DNAJC6 GRIK1 CENPI LRIG3 RPSA GPR85 CHST11 HDAC9 RPS19 MLLT11 BHLHE40 ACTN2 MAP3K21 DBI CALD1 ACTR3B SHISA6 NOTCH2NLA ABCC9 ADGRL2 LPIN2 BAALC RPL9 SAMD3 ZNF738 CDH11 SLC41A2 H1-3 RPS12 CST3 SOX5 SLC38A1 HS3ST2 CROT IFI44L AFF1 TLE5 TRIM67 SLC3A2 LRP4 NUCKS1 PDE1C ACVR1 SCG2 DAB1 LHFPL6 UBASH3B DIP2A RPL14 MTERF2 YWHAZ KLHL1 NPAS3 CCNL1 FMN2 PPP1R9A RPL37A RPL3 HES6 RPLP0 TMEM117 FAM107A ITGAV SLC35G2 MAPK4 LOC122539214 H2AC8 TMEM14A KAZN SORCS3 RPS24 MORF4L1 ATP10D NCKAP5 ARK2C GABRG3 STK32B CCBE1 CEP85L ZNF827 MYRIP PRKACB TTC23 MT-CO3 IQCJ-SCHIP1 EPHA10 PPP2R5A NR2F1 WIPF2 GRID2 SLC1A2 PARP8 NFIA WDHD1 CDC14A SMC4 MLC1 DNAH7 AFG2A CENPF NCAPG ITPR1 DIAPH2 PGAP1 ENTREP1 CEP15 RPS26 SRSF7 TMOD1 PALS1 PON2 FUT9 RPS8 AGAP1 SPRED1 OPHN1 MAN1C1 SNRPD2 NIM1K SRSF1 MCTP1 ITGA7 KCNH1 ARHGAP26 ARHGEF6 NTM RGS7 UNC5D NEBL EPHA5 GNAS PFN1 SCN1A FOXG1 FABP7 REPS2 SNX10 RRAS2 TNFSF4 ATAD2 SLC7A11 CENPE DOCK3 RAPGEF4 PRKCB OAZ1 DYNLL1 NPM1 KCNB2 CRISPLD1 DOK6 LHFPL2 RNF144A MTCL1 FGF1 MARCHF4 ARHGEF10L SPATA6 FRMPD3 PLCH1 DNAJA1 PTPRD RGS6 KREMEN1 ZNF385D CRIPT RORB TAFA1 VAT1L DARS1 NWD2 CDH13 ZNF804B SHTN1 PCSK1N VDAC1 PLXNC1 CDH20 HSPA4L ACTB HYDIN COBL SYT16 SFRP1 KCNK2 CCDC138 PSMA7 CKAP5 APTX CACNG3 SUSD4 FAT1 ZGRF1 DNAH14 BHLHE41 ARHGAP5 SLC25A37 CDH10 PRSS23 COX4I1 RND3 ANXA4 BMAL1 ARL6 RREB1 PTPN2 RGS20 JUND TUBB2B PCGF5 LTBP1 SLC8A3 SYNE2 RPL18A MSANTD4 SMOC1 RPS23 KCND3 CADM2 ANLN CDIN1 FNIP1 SRRM4 GALNTL6 BEX1 B3GALT2 LSAMP BTF3 DLG1 MAST4 STXBP5L EML1 LARGE1 RPS27A NAALADL2 PCSK2 ARSB KCTD16 PKNOX2 SEMA6D ZNF621 RYR2 XKR4 PAG1 FAF2 MYL6 ATAD5 NR4A3 UBE2E1 S100B PBX3 CACNA2D1 ARHGAP18 EPHA3 PRR16 CAMK2N1 RPL27A HIBCH YBX1 IQSEC1 RAB27B SGCD MLLT3 LDLRAD4 RGMA RPL34 EPHB1 SH3RF3 URB1 DDR2 RPL36A CCDC171 RELN TANC1 FBXL17 NCALD PRDM5 SDK1 BEND7 ELMOD1 IGFBP5 BCAT1 LBH CDCA7 MOB3B ARF4 EPN2 HRK LRRC7 BMP7 STAC NXN KIF20B DGLUCY NRBP2 CNTLN GALNT18 STMN2 ABTB3 TMEM232 RNF182 ELAVL3 KNOP1 BBX ASPM MAP1LC3B LRRIQ1 MCUB NUF2 KCNJ3 TNRC6A MYO6 METTL16 NEK6 BRIP1 HEY2 JPH1 CKB MSH2 PPFIA2 TSPOAP1 SUZ12 MOK TPX2 GOLIM4 ACTN1 ZNF43 ZDHHC14 FYB2 MAP1B ATP1A2 IGF1R ANKRD30BL GRM7 HES1 PREX2 TPCN1 WLS SPHKAP P4HA3 STX7 PDE3A CSMD3 CYP4V2 PCDH11Y CCDC191 HYCC1 CUX2 TMA7 ATP5MG ZFP36L1 FRMD6 RPL13 ZFR2 IGSF8 GDPD5 DCX NR1D2 STARD9 RBMS1 BTG2 PLXDC2 ADGRA3 CSRNP3 PCSK6 PAM PACSIN2 INPP1 STON2 ERLEC1 BAZ1A SOX4 ZDHHC11B GALNT10 SESN3 RPS28 MAML2 MYO16 AZIN2 GFAP LMO7 TSHR TTLL4 BBS2 ID4 MTM1 USP6NL SEC31A CHST9 TET1 ASPH RAN PRDM16 HTRA1 ANGPT1 ALCAM LNX1 SARS1 TUBA1B MSI2 ITGB3BP CADPS2 HECW1 PDE2A IGSF11 YWHAB WWTR1 ANK3 MYLIP CLU GABARAPL2 CEMIP2 NRSN1 VAMP2 PLS1 HNMT KLHL20 B3GAT2 COX7C TENM2 SLC35F1 KNDC1 REDIC1 ZSCAN5A EEF2 RASGEF1C TRPC5 RASGRF1 OAF SCN9A L3MBTL4 COL4A5 FRMD3 GALNT14 CABP1 PTGES3 CACHD1 XPOT EFCAB6 STK33 IL33 RYR3 DCC SLC4A10 ATP5MC3 GAD2 COPB2 CDC14B MSMO1 MLIP GRIP2 PELI2 PPP1R14B TACC1 ROR1 TMEM38A CLSTN2 PLS3 ATP2B1 TCERG1L TMEM64 MPHOSPH9 BEX3 FKBP10 NCAPD3 FGFR1 RASSF4 RPL24 RPL11 DBF4 KLHL13 CEP112 FRAS1 RPL36 ORMDL1 ASIC2 ABI3BP PRKG1 CERS6 SFMBT2 AFDN SLC20A1 SCN2A PACRG SASH1 OPCML NRXN1 IL1RAPL1 FTL KLF7 NOVA1 ST18 ODC1 PDZRN4 MAN1A2 REV3L NUAK1 RPS21 PARP4 DNAH6 MAN2A1 SRI SOBP ICA1 TXN RPL4 PFN2 NDFIP2 WDR49 BRINP1 HMGCLL1 ZBTB38 SDC2 LPP PTMS CYRIA RPS29 CFAP70 DNAJC9 CLIC4 PTPRT RPLP1 TBC1D5 KLF12 UQCRB EIF4G2 GABRB3 ITPR2 KIAA1671 TENM4 DLC1 SEMA5B DST CALM2 CDH6 STAG1 BCL2 SON DECR1 SCN3B CTNNAL1 RAP1GAP2 TNS3 HSPA5 BARD1 SUMO2 DEPDC1B DSCAML1 TAF1 TUBA1A DAAM2 ABCA1 DYNC1I1 ABLIM1 FLRT2 PDE7B YWHAQ HNRNPA1

Column: mmc3.xlsx-Table_S2C-gene
Genes (766): RSPO2 SNTG1 SYT7 PRKD1 SMAD3 GABRB1 DENND3 PDE5A PEBP1 ST6GALNAC5 SEMA3A GTF2I KCTD17 TMEM178B SSBP2 TMEM144 ATRX SLIT2 OLFM2 KCNMA1 MAPK8IP3 PPP3CB CBX6 FUT9 CPLX2 BCL11B SGTA ARPP19 CDH13 ZNF804A TTL RGS4 ICA1 PTPN13 LUC7L3 SLC9A6 NTNG1 RIT2 SRPK1 ARID1A TMEM232 DRC4 STXBP1 SCN2B IDH2 SULT4A1 IGSF21 NRXN1 MAP4K4 ANO3 SRGAP1 DYNC1H1 RPS14 HSPD1 WDR82 HGSNAT NKAIN2 ATXN7L3 OLFM1 TMEM63B MT-CO3 SLC39A11 LRRC4B PIGL MAST3 RAB40C VWC2 GRK5 PKNOX2 TYRO3 KIF5C SORBS2 ELAVL3 MCHR2 SLC6A8 BCAS1 GALNTL6 GRIK2 INPP4B PDXDC1 TOM1L1 AAK1 SPDYE2 ARHGDIA SPNS2 PDE1A CLU MMP17 KIF13A NAV3 THY1 USP11 GHR PSD TNR NWD2 ESRRG LANCL1 NUDT3 ANGPTL1 CAMK2N1 PDE10A KCNH7 KIF1A CCNG2 SEZ6L2 PUS7L PTPRD ARHGAP18 CTNNA3 LINGO1 SYNPO ARL17B CPNE5 KIRREL3 SHPRH PDE7B SHISA7 NR2F1 SNX30 CAMTA2 UBE3A MACROD2 CAMK2B RAB3B PCDH11X NYAP2 BAIAP2 SLIT1 PCDH9 PALLD ACTR1A PGP RPL41 NR3C2 FXR1 SSBP3 ADGRV1 DDX3Y MAZ MLIP RPL31 TPM3 MEIS2 UBE2M AGRN CDH12 DOCK4 RELN KCNJ3 PLXDC2 PCLO LDB2 MTPN DLC1 TRPS1 SOX5 CLIP3 ZFY MEIS3 UQCRB KDM5D SYT1 HS3ST2 PTCHD4 GREB1L SEC14L5 OPRM1 SLC8A3 CPNE7 TCF25 KCNC2 KNDC1 NAT14 EFNA5 RAB11B LRRC4C SCD5 ADGRB2 RPS6KB2 HIBCH MIPOL1 ENTPD6 TTN CRLF3 MAST4 CXXC5 PARM1 RHOBTB2 NOXA1 B3GAT2 FRAS1 SHC3 ST6GAL2 TUBB4B ETV5 ZNF675 KCNB1 KLHDC3 KDM4B RASGEF1B CTXN1 SLIT3 SEMA5A HTR2C LRFN5 EPHA5 SORBS1 RNF111 GRIN1 ME1 PDGFC CEP126 VGF ZBTB7A HS3ST5 NRXN3 PPP5C LIMK2 FAM110B ADGRA1 TARBP1 RPS4Y1 LMO3 GAP43 ADAM11 CMIP PKM OLFM3 MAP2K4 LSAMP ALCAM JPH4 FSTL4 RIN2 SEMA6B GUK1 DCLK2 ACAP3 NPAS3 SHC2 BCR NEUROD2 PLPPR2 MOSMO PLP1 ZNF385D MVD CSGALNACT1 EPB41L1 CAPS2 ST6GALNAC3 REV3L TET3 UNC13A MBP SHOC2 SGCD RAI1 MT-ND1 ARPP21 PPP1R9B RHBDD2 HABP4 CADPS2 INTS1 PTPRM NUCKS1 FGF12 XPO5 NRXN2 ADGRL3 SVOP MT-ND4 HPCA ANKRD26 CDK5R2 ZNF385B PLCL1 CA10 BBIP1 PRR16 SYNJ2 MAPT GTF3C1 ZNF316 RANGAP1 ARHGEF25 GFOD1 GAB1 SLC4A8 JCAD SIK3 YWHAB DNAJA4 DLGAP4 NELL1 CAMK1D PTGR1 AGAP1 ZDHHC11 MLXIPL CEND1 COCH DNHD1 PDCD7 NAIP NAALADL2 VWC2L MEF2C SCN1A PHACTR3 LRFN2 PRPF19 RBFOX3 TCF12 SDC3 EEF1A2 SLC35F3 SIRPA SLC6A17 CPLX1 LRRC8B PRKDC SCAI SNTB2 CXXC4 BRINP3 SNAP23 CTNNA1 CDH10 AP2S1 DYNC1I1 CCSER1 SEMA3C EIF4H GALNT13 CNKSR2 AJAP1 GPC5 SLC44A5 SYT4 ATCAY EPB41L4B ARL15 SH3GLB2 MICAL2 SREBF2 DPP7 OTOGL SYT17 CTSB GNB5 SV2A EPB41 PTPN4 GRM7 SNRPN KCNQ5 RPH3A KCTD8 LZTS1 CIRBP MVB12B FGFR2 AMPH MALRD1 FXYD7 SORCS1 CAP2 JUND ZBTB16 BACE2 CALM1 SPOCK1 DPYD LRRTM4 GAS7 HTR1E BEX1 TSPYL1 POLR1A DOK6 KHDRBS2 PTPRJ ADGRB3 CNTNAP2 KMT5B RFTN1 HNRNPH2 SGK1 SYN1 SET NUAK1 GRIN3A PPP2CB TF MGST1 HS6ST3 HSD17B12 ADAMTS19 ADAMTS2 PDE3B IQSEC1 NLGN4Y LZTS3 GRM5 KCND2 NRG1 LMTK1 MPDZ LARP1 COL11A1 NDFIP1 NTRK2 SOS1 ADCY8 MRPL41 VSNL1 CHRM2 GMFB ATP9A LRRC37A2 ICAM5 STK11 PER1 CES4A ZMIZ2 TMSB10 TFDP2 NSMF PTPRN LAMA2 MAPK11 PCDH15 PABPN1 CNTN4 KCNIP3 DOC2A TLL1 SERINC3 CSMD3 SYN2 ADGRB1 SORL1 PKD2 SLC8A2 PRKCE PER2 PARG RNPS1 PPP2R2B ROBO2 PREX1 GSE1 CNTN5 USP47 PIP4K2A CDH18 CDIP1 SPDYE5 CCNI ZDHHC11B TCERG1L ATP1B1 CAMK2A GPM6B NAP1L3 NPTXR DLGAP3 PAPPA2 PTK2B PTPRK TMSB4X CELF4 EPHB6 MARCKS ZFPM2 UBR5 PCSK6 NCAM2 SLC12A2 SLC7A5 ASCC3 NCS1 EFHD2 PRICKLE1 CCDC171 IQCJ-SCHIP1 FAM81A SPAG16 ZFHX3 PLXNA4 TRIP11 DRC2 NPTX1 SAMTOR MCTP1 FTH1 DACH1 ANKRD33B MBNL1 NOVA2 ABLIM2 MPP7 HIPK2 PSEN1 MT-CO1 CAMKK2 RPS6KA5 SLC60A1 FGF14 GRID2 NUDT21 SPDYE3 DHFR MIB1 HRH2 DLG2 AGBL1 LHFPL6 GOLGA8B BACH2 DNMT3A ACVR2A ZNF236 DNAJB1 ZNF804B CSMD1 TMEM59L EPHA6 TUBB2A CDC42BPA SON RGS6 GALNT14 SLC17A7 WFS1 MAPK10 SPOCK3 TBC1D19 ZNF565 PPARG TAGLN3 RAC1 MT-CO2 CACNG8 PODXL2 RILPL1 PTPRA LIMK1 UTY WSB1 PTPRT PYGB SRGAP2B KIAA1549L NEGR1 EML6 VPS13A HMGB1 GOLGA7B THRA VIPR1 MYRIP STUM NFASC SELENOW DGKZ GALNT17 TRHDE SPRED1 NBDY NRSN2 POM121 HK1 SPTBN2 MT-CYB DPP10 ABHD3 ANO5 DIRAS1 CFAP299 SRGAP2 TIMP3 ST6GALNAC6 GOLGB1 DLG4 ARMCX5-GPRASP2 NLGN1 SEM1 CEP290 CABP1 AIG1 CNTN1 TSPYL2 DNAJC5 ZMIZ1 ENSA KIF26B PCDH11Y TMTC2 PACSIN1 PHYHIP RNF24 HSPA4L NCOR2 MICAL3 AGAP2 TRAPPC9 NTRK3 ZKSCAN1 ANAPC5 SV2B TMEM132D HDAC5 SNTG2 B3GAT1 KCTD1 ZEB1 SPARCL1 CALM3 MAMLD1 TUBA1B DGKB FILIP1L EFR3B RTF1 MOXD1 TTYH3 PCSK5 TENM1 SRSF5 SYT12 SUMO3 ATP5F1B ASAP2 GRIA4 MGAT3 BOD1L1 NRP1 RTN4RL1 UBASH3B CHN2 CDKN2D PHACTR2 BCL2 ST6GAL1 SYT11 NRGN SNX31 CLSTN1 NTM CDH20 TLE4 FAAH CRYL1 PEAK1 CDKL1 KCNQ2 NUDCD3 MAPK8IP1 LRP1B SEC24D USP9Y DSE SLC6A7 LUZP2 KLHL4 APLP1 MT-ND2 SPRED2 MAK ADAP1 MOB3B RUFY1 P2RY14 CELSR2 PLEKHH1 ATP6V0B SLC25A29 ARFGAP1 LRFN4 APBA2 EGFL7 FER EPHA7 SECISBP2 PDZD4 SNCA PI4KA SLC24A4 RPL21 BRSK1 ASAP1 AGO2 TMEM165 PRKCB PNMA3 CDC14B HSPH1 PTPRG KCNT2 LMTK3 SOBP MSRB3 SEZ6L ZNF638 CADM2 STRN4 INF2 ITPR2 DSCAML1 UNC13C SCN3B NFIX MAML2 N4BP2L2 PELI2 IPCEF1 MAPK3 VWA8 NCALD CHRM3 GABBR2 KCNH5 CHD5 ESYT2 PAPOLA RALYL DYNLL2 TMEM130 FRRS1L NAV1 RFX3 ABCB1 HDAC4 GRIP1 ATP2B2 PTMS NEURL1 APBB1 TUBB4A KANSL1L GABRG3 GRB14 GNAO1 FARP1 PDE8A ANKRD30BL CNTNAP3B CDH8 HOMER1 NPIPB11 PCDH7 PTPN5 SPHKAP ELMO1 MAP1A SLC26A3 SEMA6D ROBO1 RPL7 MPPED1 KIFC2 BCL11A

Column: mmc3.xlsx-Table_S2C-gene_original
Genes (768): EPHB6 NAALADL2 SUMO3 RPS6KA5 ANO3 JPH4 CBX6 SYNPO PARM1 LMO3 TSPYL1 ITPR2 CACNG8 ATP1B1 ARMCX5-GPRASP2 ARID1A KCNB1 ZBTB7A PTCHD4 PRKDC CELSR2 CCSER1 SPRED2 OPRM1 MAPT KCTD1 IDH2 MAPK11 NBDY CDC42BPA LRRC4C DLC1 RGS4 TRAPPC9 MACROD2 RNF24 NRSN2 NYAP2 PPP2CB SOX5 USP47 GRM5 UQCRB CDIP1 B3GAT1 DNHD1 SYN2 NRXN2 ENTPD6 SLC6A8 SRGAP2B SNX30 PDE1A GAP43 DNAJA4 UBE3A TMEM132D NRG1 CAMK2B HS3ST2 ANO5 PPP3CB LRRC8B LZTS3 SV2B DLGAP3 APBA2 MIB1 PCSK5 GPC5 USP9Y USP11 HNRNPH2 GOLGA8B SELENOW ACAP3 MT-CO1 MAP1A EPB41L1 SLC60A1 TYRO3 SHOC2 PAPPA2 NCOR2 TMEM130 ADAMTS2 SORL1 EFR3B DNAJB1 CSMD1 TTYH3 ANAPC5 SORCS1 ZBTB16 AMPH CDH12 MAP4K4 DPP7 TLL1 CTNNA3 PGP PPARG ANKRD30BL HMGB1 RIN2 BAIAP2 PI4KA IGSF21 BACH2 ATP9A FER RPL41 LARP1 UNC13C KCND2 CHD5 ZFHX3 VGF SLC39A11 DLG2 DYNC1H1 TMEM232 ARL17B SVOP SNTG1 MBP RUFY1 TTN SEC24D PDE5A NPTX1 MEIS2 FILIP1L MAPK3 ARHGEF25 SOS1 VWC2 PSD SORBS2 TNR RTN4RL1 POM121 SLIT3 LSAMP RIT2 ATP6V0B PLXNA4 TBC1D19 MCTP1 BACE2 NOXA1 LINGO1 PTPRK GTF3C1 ARHGDIA BCL11A RFTN1 CHRM2 SEZ6L PHACTR2 MT-ND2 VIPR1 RILPL1 OTOGL SCN2B NFASC KIF5C HOMER1 CAP2 VWA8 PLEKHH1 SIK3 MOSMO GABRB1 SPOCK3 ATRX SAMTOR CMIP UBR5 XPO5 ADGRA1 SRGAP2 KCNH7 BCAS1 ESYT2 DACH1 BCL11B GRM7 CDK5R2 DLGAP4 TUBB4B DNAJC5 SPNS2 PABPN1 ZNF385B GTF2I CABP1 TENM1 HK1 CDH10 GABRG3 ST6GALNAC5 ZNF236 MOXD1 GALNT14 GRIN1 PDE3B ZFY CLIP3 AGRN FAM81A RALYL PDE8A LANCL1 SLIT2 CTSB NELL1 GRIA4 PEAK1 PDE7B SLC4A8 EFNA5 CCNI TMSB10 MEF2C DLG4 ENSA WFS1 GRIK2 DOC2A HSPA4L HSPD1 SGK1 ARPP21 CXXC5 LIMK2 UBASH3B ELMO1 CNTNAP3B WDR82 NCS1 PCDH11X RPS14 PTPRJ SYT11 ABLIM2 GRB14 MAML2 PTPRA MMP17 RHOBTB2 NTM NOVA2 CEP126 LRRTM4 OLFM1 LIMK1 TSPYL2 CAMKK2 LRFN2 AGBL1 ADAMTS19 ATXN7L3 PHYHIP NTRK3 KLHDC3 STRN4 PTPRG MOB3B AGAP2 JUND MAP2K4 MPP7 KCNMA1 INF2 VSNL1 GSE1 ZEB1 DSCAML1 STK11 MCHR2 MT-ND1 CIRBP SYT7 CAPS2 RGS6 PELI2 HIBCH TCF25 SCN1A FRAS1 NUDT3 KMT5B SPRED1 PCDH11Y PTMS ZNF804B APBB1 SEMA6B KLHL4 RAI1 KIAA1549L TARBP1 SLC26A3 PDE10A ADGRB3 ASCC3 KCNIP3 CDH8 MIPOL1 PARG CDH18 CFAP299 NUCKS1 PRPF19 ARL15 ANKRD26 MLXIPL ASAP1 KCNJ3 CAMK2A KNDC1 DYNLL2 STXBP1 SPOCK1 PPP5C ZMIZ2 UNC13A RPS6KB2 BEX1 PTPRD ZNF675 CRLF3 PCDH7 MAMLD1 PHACTR3 CLSTN1 KCNQ5 CPNE5 SPAG16 SSBP3 NR2F1 SEMA5A KIRREL3 ABCB1 PCDH15 EPB41L4B LMTK1 SLC9A6 ARHGAP18 GRIP1 CCDC171 HTR2C RPS4Y1 RTF1 ANKRD33B FTH1 PDZD4 LUZP2 SEMA3A EEF1A2 NPAS3 OLFM2 GFOD1 ZNF804A ZNF638 RNF111 PKD2 ADGRV1 SPARCL1 HSD17B12 RAB40C NPIPB11 WSB1 TIMP3 CADM2 TUBA1B SNTB2 VPS13A GOLGA7B FXYD7 TMEM144 SPTBN2 MARCKS EPHA7 SHC3 CDH20 PKM HPCA ADGRB2 FARP1 KCTD17 RNPS1 ADCY8 SECISBP2 HDAC4 SGTA TPM3 EIF4H SHC2 PPP1R9B COL11A1 CADPS2 MAST3 MYRIP CPLX1 TMEM165 ARFGAP1 HABP4 SMAD3 ATP2B2 GALNTL6 CSMD3 CSGALNACT1 N4BP2L2 CES4A SLC12A2 FSTL4 SLC25A29 TMSB4X DDX3Y ZDHHC11 KCNQ2 BCL2 ICA1 CNTN4 PRKD1 CALM1 MICAL3 OLFM3 MSRB3 RASGEF1B SREBF2 MAPK8IP1 NKAIN2 GREB1L PCLO SCD5 GABBR2 PTPN5 ZKSCAN1 PAPOLA PTPRN SCN3B DHFR CHRM3 PCSK6 ZDHHC11B PODXL2 GOLGB1 NPTXR B3GAT2 SPDYE2 ICAM5 CRYL1 SOBP SYT12 FGF14 SNAP23 NR3C2 CEND1 TRHDE TMEM59L CPNE7 ZNF565 RANGAP1 FAAH LHFPL6 TTL CHN2 SLC24A4 SRPK1 ADAM11 DGKZ JCAD DENND3 NLGN4Y ADGRB1 MLIP ANGPTL1 SLIT1 ZMIZ1 NWD2 MGST1 PDXDC1 KIF1A SYN1 SLC35F3 INPP4B APLP1 MICAL2 TMEM63B KDM4B CAMK2N1 ADGRL3 SGCD BOD1L1 GNAO1 TLE4 DPP10 MPPED1 RAC1 MRPL41 DRC4 GRK5 SRSF5 TRIP11 SEC14L5 UTY PLCL1 LRRC4B CEP290 PPP2R2B IQSEC1 CDKL1 DGKB DOK6 ZNF385D GUK1 SORBS1 SNX31 AIG1 DNMT3A ALCAM DSE ABHD3 TUBB2A GHR SRGAP1 SHISA7 CPLX2 GAB1 PLPPR2 NUDT21 MAPK10 SYT1 BRINP3 SCAI FAM110B LRFN5 ZFPM2 SLC7A5 NRXN1 PDCD7 CELF4 EPHA5 CAMK1D SULT4A1 RPL7 SEMA3C MAK CNKSR2 SNTG2 LMTK3 MT-CO3 SNRPN HS6ST3 P2RY14 BRSK1 AAK1 CCNG2 CXXC4 DPYD THRA CLU TFDP2 LAMA2 COCH TCERG1L NRXN3 SLC17A7 SLC44A5 GRIN3A EFHD2 FGF12 SLC6A7 THY1 ELAVL3 EPHA6 SNCA NRP1 YWHAB CTNNA1 RAB3B PREX1 FRRS1L SIRPA UBE2M ASAP2 MVD SPHKAP CAMTA2 LRFN4 KIF26B PRICKLE1 SDC3 NUAK1 FGFR2 NAV3 NCAM2 RPL31 KDM5D SLC8A3 NEURL1 PACSIN1 LRRC37A2 PTK2B SV2A LRP1B CNTN1 AJAP1 KHDRBS2 SET GPM6B HGSNAT CNTNAP2 TMTC2 C1orf115 SLC6A17 DCLK2 RBFOX3 EPB41 MT-ND4 SHPRH DOCK4 PCDH9 PALLD AP2S1 GAS7 NUDCD3 MAPK8IP3 PYGB SEZ6L2 NAV1 ARPP19 GALNT17 RPH3A ZNF316 RELN PDGFC CALM3 EML6 PRKCE KANSL1L ST6GAL1 ME1 INTS1 TUBB4A RPL21 GNB5 MGAT3 NFIX TRPS1 STUM CA10 VWC2L CDKN2D ACTR1A CDH13 MALRD1 NAIP SON SERINC3 CDC14B HS3ST5 KCNH5 PTPN4 RHBDD2 TET3 SYT17 MPDZ SPDYE3 BCR NTRK2 AGO2 MAST4 PTGR1 MT-CYB POLR1A ROBO1 RFX3 AGAP1 HSPH1 ROBO2 ACVR2A NLGN1 HTR1E TMEM178B MBNL1 MT-CO2 NEGR1 IQCJ-SCHIP1 HIPK2 KIF13A NEUROD2 NDFIP1 ESRRG PRKCB REV3L PKNOX2 ADAP1 GALNT13 DIRAS1 PTPN13 PRR16 FXR1 DYNC1I1 TOM1L1 PLP1 TCF12 PSEN1 KIFC2 BBIP1 SH3GLB2 EGFL7 NTNG1 HDAC5 CTXN1 SEM1 PIP4K2A KCTD8 PIGL ST6GAL2 MVB12B LUC7L3 LDB2 NAT14 TF HRH2 GRID2 KCNC2 PEBP1 NCALD MAZ PUS7L PTPRM ATP5F1B PTPRT DRC2 IPCEF1 SYNJ2 PER1 SPDYE5 ETV5 KCNT2 CNTN5 NAP1L3 ST6GALNAC6 SEMA6D PER2 MTPN ATCAY ST6GALNAC3 RSPO2 PLXDC2 TAGLN3 GMFB NSMF SSBP2 NRGN SLC8A2 AKAP19 SYT4 FUT9 PNMA3 MEIS3 RAB11B LZTS1
